Paper: PMC12882928
Gene lists read by software from the paper's tables and supplementary files (Rummagene). Names were converted to human gene symbols, whatever the organism studied; row order is not kept.

Column: 262_2026_Article_4300.nxml-Table_1-Unnamed_0
Genes (10): CD14 GZMB IFNG CXCL10 CD8A CD3G CXCL9 TNF CXCL11 CD4

Column: 262_2026_4300_MOESM1_ESM.docx-0-Table_S1_qPCR_primers
Genes (24): ICAM1 CYFIP2 GAPDH HAPLN3 MAFF ARG1 ASPM MDM2 IFNG TOP2A CXCL10 IL10 STOM PSMB9 FANCI TAP1 CD274 BRCA1 IRF1 CENPE BATF MKI67 TNF ECT2

Column: 262_2026_4300_MOESM1_ESM.docx-1-Gene
Genes (20): ICAM1 MAFF IFIT3 APOL6 IRF1 IL32 IRF9 SOCS1 TAP1 BATF2 TRIM21 APOL1 HAPLN3 APOL2 PSMB9 NAB2 PARP9 CCL2 ITPKC HLA-E

Column: 262_2026_4300_MOESM1_ESM.docx-2-Gene
Genes (23): FAS C3 ZMAT3 STOM ABCA12 RPS27L TP53INP1 KRT19 ALDH3A1 MDM2 CDKN1A TP53I3 ABCA1 FDXR EDA2R STC1 SULF2 APOBEC3C ATOSA CYFIP2 LRP1 MR1 SPATA18

Column: 262_2026_4300_MOESM1_ESM.docx-3-Gene
Genes (36): CENPF ECT2 TPX2 KIF20B MELK TOP2A AURKA CEP55 ARHGAP11A MIS18BP1 CENPE MCM4 SMC4 ASPM ANLN DLGAP5 BRCA1 FOXM1 KIF23 ATAD2 DNMT1 MKI67 MCM7 RFWD3 KIF11 LMNB1 RRM2 TMPO ANP32E RRM1 NCAPG2 SMC2 TOPBP1 DHFR FANCI SMC3
